Gene lists read by software from the paper's tables and supplementary files (Rummagene). Names were converted to human gene symbols, whatever the organism studied; row order is not kept.

Genes (7): APOE BAX BCL2 BIRC2 CASP3 CASP9 CAT
Column: CCADD-20-195.nxml-Table_2-ABCG5

Genes (7): CYCS ESR1 ESR2 ICAM1 IL10 IL1B IL6
Column: CCADD-20-195.nxml-Table_2-CDH1

Genes (7): CA2 CHEK1 EGFR F2 ITGAL KDR MAPK1
Column: CCADD-20-195.nxml-Table_2-ANXA5

Genes (7): MAPK8 MMP13 NOS3 NR1H4 PPARG PTPN11 SEC14L2
Column: CCADD-20-195.nxml-Table_2-MAPK14

Genes (7): ADH1C BCHE CA1 CCNA2 STS THRB WAS
Column: CCADD-20-195.nxml-Table_2-SRC

Genes (6): DPP4 GSTP1 HSP90AA1 MMP3 NR1H2 TREM1
Column: CCADD-20-195.nxml-Table_2-CFB

Genes (5): CD274 MAF MPO NOS2 TNF
Column: CCADD-20-195.nxml-Table_2-IFNG

Genes (6): F3 FOS LCN2 MAFB MYD88 SORD
Column: CCADD-20-195.nxml-Table_2-ABCB1

Paper: PMC10641851
